Paper: PMC6842485
Source: Rummagene, which extracts columns of genes from supplementary tables. Genes are given as human symbols even where the study used another organism, and not in the table's order.

Column: 12885_2019_Article_6202.nxml--Symbol
Caption: and NOX genes was examined in patients with cervical cancer (Fig. 1). DUOX1 and DUOX**2**  Expression of the NADPH oxidase family in patients with cervical cancerNOX1NOX2NOX3NOX4NOX5DUOX1DUOX2
Genes (7): CYBB DUOX1 DUOX2 NOX1 NOX3 NOX4 NOX5
